Source: Rummagene, which extracts columns of genes from supplementary tables. Genes are given as human symbols even where the study used another organism, and not in the table's order.

Genes (677): AADAC, ABCA2, ABCA6, ABCC1, ABCC4, ABCC9, ABCD3, ABHD14A-ACY1, ABI2, ACHE, ACKR1, ACOT11, ACOT13, ACTB, ACTL6A, ACTN1, ACTN3, ACTR1A, ADAM22, ADCY1, ADCY7, ADH5, ADORA2A, ADORA3, AGO2, AHCYL1, AKAP1, ALAD, ALDH5A1, AMPD2, AMT, ANGPT1, ANKLE2, ANKRD6, ANXA10, ANXA6, AOPEP, AP4M1, APLP1, APOBEC3B, AQP4, ARHGAP1, ARHGAP26, ARHGAP45, ARHGDIA, ARHGEF2, ARID4A, ARL4D, ARL6IP1, ARMC6, ARTN, ASH2L, ATF1, ATG12, ATP1A3, ATP8A1, ATXN2, ATXN2L, AURKA, B4GALT5, B9D1, BAK1, BBS9, BCHE, BCL2A1, BCL6, BCR, BDNF, BMS1, BRCA1, BRCA2, BRMS1, BTC, BTF3, BUD23, C2CD2, C4BPB, C6orf47, C8A, CA11, CA2, CA4, CACNA2D1, CAD, CALB1, CALCB, CALCOCO1, CAMTA1, CAPN3, CASK, CASP3, CASP4, CASP5, CASP7, CBFA2T2, CBLB, CCL14, CCL7, CCN5, CCND2, CCNE1, CCNE2, CCR5, CD22, CD300A, CD34, CD47, CD59, CDH18, CDK1, CDK10, CDK11A, CDK18, CDK5R2, CDR2L, CDT1, CDX2, CEACAM5, CEBPD, CELSR3, CEP164, CEP170B, CFDP1, CFTR, CH25H, CHPF, CHRNE, CHUK, CHURC1-FNTB, CIT, CITED1, CLCN4, CLEC3B, CLK1, CLOCK, CLPP, CLPX, CLUL1, CNP, CNTN2, COL13A1, COL1A2, COL9A2, COX5B, CPNE6, CPSF1, CREM, CRLF1, CSF2RA, CSH1, CST6, CX3CR1, CXCL1, CXCL8, CYB5R1, CYP7B1, DAPK1, DDIT3, DDX11, DDX6, DGKG, DLGAP2, DMAC2L, DNAJB1, DNAJC11, DNAJC24, DNAJC4, DNAJC7, DNASE1L1, DOCK2, DOHH, DOLK, DOT1L, DPY19L1, DPY19L4, DSTYK, DTNA, DUSP1, DYRK2, E2F4, EAPP, EBP, ECM2, EDA, EDIL3, EFNA2, EFS, EGFL8, EHMT2, EIF4G1, EIF6, ELANE, ELAVL4, ENPEP, ENPP2, EPHA5, EPHB3, ERBB3, ERC1, ERCC6, ERF, ESR2, ETS2, ETV6, EVI2A, FAAH, FABP5, FADS1, FAM13C, FAM153A, FAM161A, FAM168B, FAM216A, FAM32A, FBL, FCN3, FEZ1, FGF8, FGF9, FGFR2, FGFR4, FOLH1, FOS, FOXG1, FOXM1, FRY, FSCN1, FUT2, FUT4, GAB1, GABARAP, GABPB1, GABRD, GAK, GAL3ST1, GALE, GALK1, GAMT, GAPDHS, GCA, GCLM, GCM1, GCNT1, GFPT1, GJB1, GJC2, GK, GLDC, GLRX, GLT8D1, GNAI2, GORASP2, GOSR1, GPATCH8, GPD1, GPM6B, GPR143, GPR162, GPR171, GPR37, GPX7, GRAMD1B, GRB14, GREB1, GRIK1, GRIK5, GRK3, GRM5, GTF2A2, GTSE1, GUCY2C, GZMH, H1-0, HBB, HCAR3, HGS, HLA-E, HLA-G, HMGB3, HNF4A, HOXB6, HOXD13, HPCA, HRAS, HRC, HSD11B1, HSD17B8, HSPA2, HSPA4, HTR3A, IDE, IDH3A, IFI30, IFIT2, IFNA21, IFNA4, IGFBP2, IL16, IL17RA, IL1RN, INPP4A, INPPL1, INS, INSR, IPO9, IRGC, ITGAL, ITGB8, ITK, ITPKC, JUNB, KALRN, KCNF1, KCNIP4, KCNMA1, KCNQ2, KCNQ3, KDR, KEAP1, KIAA0753, KIAA0930, KLHDC3, KLHL4, KLK13, KLK6, KNG1, KPNB1, KRIT1, LALBA, LAMA1, LAMA3, LARS2, LCOR, LGR5, LHCGR, LILRA3, LIPF, LLGL1, LMO4, LMTK2, LOC100996696, LPAR1, LPIN2, LPL, LRRFIP1, LSM14A, LSM7, LSP1, LUZP1, LYRM1, MAD2L1, MAFF, MAG, MAN1A1, MAN2A2, MAP2K5, MAP3K8, MAPK4, MAPK8, MARCKSL1, MARK3, MAZ, MCAT, MCM6, ME1, MED24, MEIS2, METTL3, MGAM, MINAR1, MLH3, MMP23B, MPO, MRPS12, MRPS31, MS4A1, MSH3, MSMO1, MSTN, MT1X, MTA1, MTDH, MTIF2, MTMR9, MYB, MYBPC2, MYH11, MYO1E, NAAA, NACAD, NAPA, NCAM1, NCBP2, NCOR2, NCR3, NDRG2, NEBL, NEDD4L, NEDD9, NEFM, NEU1, NFIB, NFKB2, NFRKB, NKX2-2, NMU, NOS1, NPC1, NPY, NR1D2, NR4A3, NRCAM, NSL1, NT5C2, NUDT4, NUP210, NUP50, OAZ2, OGG1, OIP5, OLIG2, OR1E1, OR2H2, ORM1, OSBPL1A, OSBPL2, OSER1, OTULINL, OXA1L, PADI2, PAEP, PAK3, PCDHGA8, PDE4A, PDE4DIP, PDE5A, PDE8A, PDGFA, PDK2, PDLIM7, PEX1, PEX10, PEX6, PFKFB3, PFKL, PFN1, PGD, PHACTR4, PHF20, PHKA2, PHLPP1, PI4KB, PIK3C3, PIK3CD, PITPNM1, PKD2, PKP4, PLAAT3, PLAGL2, PLCB3, PLD3, PLEKHB1, PLLP, PLP1, PLSCR1, PLXNB3, PMPCB, PNO1, PNPLA2, POU3F4, PPP1R15A, PPP2R1A, PPP2R5D, PPP5C, PRELP, PRKACA, PRKCQ, PRKN, PRL, PRP4K, PRPH2, PRR4, PRUNE1, PSEN1, PSKH1, PSMC2, PSPH, PTHLH, PTPN21, PTPN6, PTPN9, PTPRD, PTPRG, PTPRU, PTTG2, PXDC1, R3HDM1, RAB13, RAB2A, RAB3A, RAB3GAP1, RAF1, RAG1, RAG2, RALA, RALBP1, RAP1GAP, RAP2C, RARB, RASGRP3, RBBP6, RCAN1, RCOR1, RDH11, RENBP, RGL1, RGS12, RHOB, RLIG1, RNASE1, RNASEH2A, RNGTT, RPA2, RPGRIP1, RPL23, RPL34, RPP14, RPS6KB1, RREB1, RXYLT1, S100A8, S100A9, SAG, SAP30, SAT1, SBNO2, SCNN1A, SEC16A, SEC24B, SEC24C, SEMA3F, SEMA7A, SEMG1, SENP3, SENP5, SERPINA3, SERPING1, SEZ6L, SF3A2, SH2B2, SH3BP5, SH3GL3, SIGLEC6, SIKE1, SLC11A1, SLC16A4, SLC17A2, SLC28A2, SLC36A1, SLC6A3, SLC7A1, SLK, SMAD1, SMC1A, SMPD1, SMPDL3B, SMYD2, SNAP23, SNAPC5, SNX13, SNX19, SNX2, SORBS1, SOX10, SOX30, SRD5A2, SRPK3, SRRT, SRY, SST, ST6GALNAC4, STAT1, STAT5B, STK35, STK38, STX1A, SUMO4, SWAP70, SYK, SYP, SYT11, TAL1, TAX1BP1, TBC1D5, TBR1, TBX5, TCIRG1, TCN1, TCOF1, TCTA, TDO2, TEAD1, TECR, TET3, TGDS, THBS2, THOC1, THOC5, TIE1, TIMM8A, TJP3, TLE5, TM2D1, TM7SF2, TM9SF2, TMBIM6, TMEM123, TMEM87A, TNFRSF13B, TNK1, TNNI3, TNR, TOM1L2, TOP1, TOP3A, TPP1, TRIM21, TRIM27, TRIM31, TRIM58, TRPM2, TSC2, TSC22D1, TSHR, TSPAN31, TTLL5, TULP3, UBA1, UBC, UBE2S, UCP3, UGT8, UNC119, UPF2, URB1, USP2, VAMP2, VAMP5, VCAM1, VCAN, VPS13A, WARS1, WASL, WBP2, WDR73, WIPF1, WIPF2, WRN, WSCD2, WWP1, XIAP, XRCC1, YBX3, YJU2B, YLPM1, ZBTB43, ZC3H7B, ZFPL1, ZKSCAN1, ZMIZ2, ZNF222, ZNF280B, ZNF41, ZNF652, ZNF749, ZNF80, ZNF91
Column: mmc2.xlsx-schizophrenia-Supplementary_File_3_DEGs

Genes (440): ABAT, ABCC1, ABCC2, ACP3, ACR, ACTL6B, ACTN3, ADAM12, ADAM22, ADORA2A, AFF3, AGGF1, AGTR1, AGTR2, AHCY, AK2, AKAP4, AKT1, ALOX12B, ANGPT1, ANXA6, AP2B1, AQP4, AR, ARFGAP3, ARFGEF2, ARHGAP26, ARID4B, ARMC6, ASB4, ATF3, ATF7, ATG5, ATXN2L, ATXN3, AURKA, B4GALT5, B9D1, BCAP29, BCL6, BIRC5, BNIP2, BRAP, BTD, BTG1, BTG2, BUD23, C1QL1, C2CD2, CA5B, CACYBP, CAD, CALCOCO2, CAMK2A, CAMK2G, CASP3, CASP4, CAV2, CBL, CCDC88C, CCKBR, CCL1, CCL14, CCL27, CD3E, CD46, CD68, CDC37, CDK10, CDK13, CDKN2B, CEACAM5, CEP170B, CEP68, CFDP1, CHGA, CHRNE, CHURC1-FNTB, CLDN3, CNKSR1, CNOT3, COL17A1, CRCP, CREB1, CRHBP, CSF1, CSN2, CSN3, CTRL, CUL3, CUX1, CXCR6, CYP19A1, DAP3, DEFA1, DEFA6, DESI1, DGKG, DIP2C, DKK1, DMTF1, DNAJC22, DNM1, DOT1L, DRC4, DRD3, DTNA, DUX1, DYRK2, EBP, EIF4A1, ELN, ELOA, ELOVL6, ELP4, EMP3, ENSA, EPHB3, ERBB2, ETV6, F12, FABP6, FBXL4, FBXO21, FGF6, FGG, FGL2, FKBP15, FKBP4, FLT1, FLT3, FRMPD4, FRZB, FYB1, FZD7, FZR1, GAPDHS, GAS6, GATA6, GATM, GDF11, GGCX, GHRHR, GIP, GIPR, GJA4, GLDC, GLE1, GLI2, GLP1R, GLRX3, GMDS, GNE, GNMT, GPR143, GPR171, GPR4, GRIN2D, GRM8, GSTO1, GUCY2C, H1-6, H2AC17, H2AC18, HAGH, HBA1, HBB, HEXA, HGS, HIC1, HLA-DOA, HNF1A, HNF4A, HNRNPAB, HPGDS, HRAS, HSD11B1, HTR7, HUWE1, IBTK, IFNA10, IFNA4, IFNA5, IFNAR2, IGF1, IGFBP2, IL23A, IL24, IL33, IL4, IL6R, IREB2, IRF5, ITGA6, ITIH4, ITK, ITPKC, JAG2, JMJD6, KAT2B, KAT5, KAT6A, KCNJ2, KCTD7, KIF21B, KIF5B, KLF12, KLK10, KRT75, LAMA1, LAMA3, LCP1, LECT2, LEF1, LETMD1, LGALS3, LILRA4, LIN7A, LLGL1, LMNB2, LMTK1, LOC100996696, LPIN1, LPO, LRP4, LRRC23, LY6G6C, LYZL6, MADD, MAN1A1, MAN1A2, MAOB, MAP1LC3B, MAP2K3, MAP2K5, MICAL2, MINDY2, MLXIP, MMP15, MSC, MSH3, MST1R, MTERF1, MTM1, MTRF1L, MTSS2, MUC1, MUC5AC, MUSK, MYB, MYBPC1, MYCBP, MYD88, MYO7A, MYOZ3, NCAM1, NCAPD3, NCF4, NCR1, NEDD4, NEMF, NKTR, NMU, NOS1, NPR3, NR2C1, NRG1, NRG2, NUFIP1, NUP62, NUPR1, OGG1, OLFM4, OPRD1, OR1E1, OR2H1, OVOL2, OXT, P2RX1, P2RY10, P2RY14, PAK2, PAX3, PCBP4, PCNX1, PCSK5, PDE5A, PDLIM7, PDX1, PEX11A, PFKFB3, PHF3, PIKFYVE, PITX2, PKP3, PLAGL2, PNP, POMZP3, PON3, POU3F2, POU4F1, PPARA, PPIL6, PPP1CA, PPP1R37, PRKN, PRMT2, PRP4K, PRPF4, PRUNE1, PSG11, PSIP1, PSKH1, PSMB3, PTGER2, PTGS2, PTN, PTPN1, PTPRB, PTPRG, PVR, PYY, RAB13, RAC3, RANBP2, RAP1GAP, RBPMS, RCAN1, REPS2, RGS12, RHOBTB1, RIOX2, RNASEH2B, RNF14, RNFT2, RORA, RORC, RRBP1, RS1, RSRC2, RSU1, RUVBL1, RWDD3, RYK, S100A4, S1PR2, SAG, SBF1, SCN2A, SEC24C, SERBP1, SERPINA2, SERPINF2, SF3B4, SIPA1, SKP2, SLA, SLC10A2, SLC12A4, SLC14A1, SLC18A3, SLC1A7, SLC22A13, SLC22A3, SLC22A4, SLC30A3, SLC31A2, SLC35A2, SLC6A3, SLC7A1, SMCP, SMO, SOAT2, SPAG5, SPTA1, SPTB, SRRT, SSR1, SST, STAT5B, STAT6, STK17A, STX1A, SYMPK, SYNM, TAF1B, TBX2, TCF20, TFAP2B, TFRC, TGFBR3, THBS4, THOC1, THOC5, THPO, THRA, TIMM8A, TIMP1, TJP3, TLR6, TMEM41B, TNFAIP8, TNFRSF17, TNFRSF8, TNKS, TNPO2, TOMM34, TOP3B, TP53, TP53BP1, TPP1, TRAPPC8, TRHR, TRIM31, TRIM58, TSC22D2, TTC39A, TUBG1, TULP2, TWF1, TXK, UBE2B, UBE2C, UBE2S, UCN, UGT2B4, VARS1, VGLL1, VPS13B, WIPF1, WSCD2, ZBTB43, ZFR, ZIC3, ZKSCAN1, ZKSCAN8, ZMYND8, ZNF136, ZNF80, ZRSR2
Column: mmc2.xlsx-Depression-GeneSymbol

Genes (557): ABCD3, ABCF1, ABL1, ACHE, ACKR1, ACOX1, ADAM8, ADH5, ADH7, ADIRF, ADORA2A, ADORA3, ADRB3, AFF1, AGAP2, ALDH3B2, ANGEL2, ANK3, ANKLE2, ANKRD1, ANXA5, AP1G2, AP3B2, AP4M1, APBB3, AQP4, ARFIP1, ARHGAP33, ARHGAP4, ARHGEF1, ARHGEF2, ARRB2, ATP1A3, ATP9A, ATXN2L, ATXN3, BAZ1A, BCL6, BDNF, BEAN1, BFSP2, BIRC3, BMP1, BOLA2, BRD8, BST1, BTF3, BTN1A1, C18orf32, C4BPB, CA11, CA12, CA4, CABP1, CACNA1A, CACNA1C, CACNA1D, CACNB1, CAD, CALCOCO1, CALCOCO2, CAMK4, CASK, CASP10, CBFA2T3, CCDC85B, CCDC9, CCKBR, CCL4, CCNG1, CCR4, CCS, CCT6B, CD22, CD226, CD34, CD4, CD53, CD59, CD68, CDT1, CEACAM5, CEBPD, CELA3A, CEP162, CEP164, CEP170B, CGRRF1, CHD2, CHEK1, CHL1, CHP2, CLDN9, CLTB, CNKSR1, COL13A1, COL21A1, COL4A6, COMP, CORO1A, COX5B, CPNE6, CRKL, CROT, CRYAA, CSF2, CSF2RB, CST7, CTSS, CUX1, CYP19A1, CYP1B1, CYP26A1, CYP4B1, CYTIP, DAD1, DBF4, DCBLD2, DCT, DCTN5, DDIT3, DEFA4, DENND4B, DEPDC5, DGKE, DGKG, DHX29, DHX34, DLG1, DLGAP4, DLST, DMXL1, DNAJB4, DOCK2, DOK1, DOT1L, DRD3, DYNC2LI1, DYRK2, DZIP3, E2F4, E2F5, ECM2, EDA, EDN2, EEF1A2, EEF1B2, EFNA4, EIF2AK2, EIF3H, EIF4EBP2, EIF6, ELP1, EMX2, ENPEP, ENPP1, ENTREP3, EPYC, ERBB3, ERCC2, ESR1, ESR2, ETFDH, ETV6, F12, FAAH, FAM13C, FANCL, FARP1, FARSA, FASN, FAU, FBXO21, FES, FGF4, FGFBP1, FGG, FOXD1, FOXG1, FUT4, GABRB2, GADD45A, GAK, GALE, GCKR, GIPR, GIT2, GLI2, GLP1R, GLRX3, GNAT1, GNS, GPR143, GPR162, GPSM2, GPX7, GRK4, GRM8, GRPEL1, GSTZ1, GTF2A1, GTF2A2, GUCY2D, H2AC6, H3-3A, HAAO, HAS1, HDDC2, HIPK2, HLA-B, HLA-DMA, HMGB2, HMOX1, HNF1B, HNRNPC, HSP90AB1, HSPA5, HTR7, HYOU1, IAPP, IBSP, IDUA, IFITM1, IFITM3, IFNA10, IFNA4, IFNG, IGFALS, IGH, IK, IL12RB2, IL1B, IL1RN, IL2, IL4, IL7, ING3, INPP5D, INS, IQGAP2, IRF5, ISL1, ITGBL1, ITPRID2, JARID2, KCNF1, KCNK3, KCNN3, KCNV1, KCNV2, KDR, KDSR, KIF20B, KLK1, KLK3, KMT2D, KNG1, KPLCE, KRT6A, KRT7, LAMA2, LAMB1, LAMC2, LARS2, LLGL1, LMNA, LMNB2, LPA, LRP4, LUZP2, LYSET, LYZL6, MAN1A1, MAP2K3, MAPRE1, MAST1, MAST4, MAZ, MCAT, MCL1, METTL3, MGAT5, MICA, MICAL2, MINDY2, MINK1, MKRN1, MLLT11, MMACHC, MMP14, MN1, MRPS31, MSI1, MT1E, MT1X, MTHFS, MTTP, MUC1, MUC2, MUSK, MUTYH, MYB, MYBPC1, MYCBP2, MYL12A, MYOZ3, NCAM1, NCDN, NDRG2, NDUFA6, NECAB2, NECTIN2, NFE2, NFIC, NGF, NHERF2, NOL7, NOS2, NOVA1, NOVA2, NPRL2, NR0B2, NR1D2, NR1H2, NR2C1, NR4A3, NRP1, NTRK3, ODC1, OGG1, OR1E1, OR2H2, ORM1, OSMR, PAM, PARVB, PASK, PCBP4, PCDH9, PCDHGB4, PCGF1, PDCL, PDE10A, PDGFA, PDHB, PDLIM7, PECAM1, PFKFB3, PGD, PGF, PGLYRP1, PHACTR4, PIGO, PIK3C2G, PIK3CD, PLAGL2, PLCB3, PLP2, PLS1, PLXNA3, PLXND1, PNPLA2, POLE, PPFIA4, PPID, PPIE, PPP1R12A, PPP1R12B, PPP1R37, PPP2R5D, PRKACA, PRKDC, PRPF18, PRPF4, PRPH, PRR3, PRRC2A, PSKH1, PTGER3, PTPN3, PTPRC, PTPRCAP, PTPRE, PTPRN, QTGAL, RAB1A, RAB3A, RAB3GAP1, RAD54L2, RANGAP1, RAP1B, RAP1GAP2, RARB, RARG, RASA1, RASSF8, RASSF9, RBBP7, RBMXL2, REL, REN, RENBP, REPS2, RFPL1, RFXANK, RGS10, RGS12, RHO, RIMS3, RIOX2, RPGR, RPGRIP1L, RPL10A, RPL11, RPL18, RPL18A, RPL22, RPL36AL, RPL4, RPLP0, RPS11, RPS12, RPS15A, RPS2, RPS24, RPS25, RPS28, RPS29, RPS5, RPS6KA1, RPS7, RPS9, RS1, RSU1, RUSC1, RYK, S100A11, SALL1, SAP30, SAR1A, SCAI, SCAMP1, SCRIB, SDC4, SEC14L1, SEC24C, SEC62, SEMA3F, SEMA7A, SERPINB7, SETD3, SF3B1, SGPL1, SH2B2, SH3PXD2A, SKIL, SLC10A2, SLC12A5, SLC16A7, SLC24A1, SLC28A2, SLC29A1, SLC2A2, SLC35B1, SLC49A3, SLC6A11, SLC6A12, SLC7A1, SLITRK5, SMARCC2, SMARCD1, SMG5, SMOX, SNAP23, SOCS1, SOCS3, SOX30, SPOCK2, SRRT, SST, SSX5, ST6GAL1, ST8SIA5, STAT6, STIL, STIP1, SULT1B1, SUMO4, SYK, SYNGR1, SYP, SYT11, SYT5, TAF13, TAOK3, TAP1, TCF25, TFE3, THBS3, TIMM8A, TLE5, TLR6, TM7SF2, TMED10, TMED5, TNF, TNK1, TNK2, TNNI3, TNP1, TNPO2, TNR, TOP2A, TOP3B, TP53, TP53BP1, TRADD, TRANK1, TRIM31, TRIP13, TRPV6, TSC22D2, TSHR, TUBB4A, TYK2, UBA1, UBC, UBE2A, UBE2D2, UBE4B, UBOX5, UCP3, USH2A, USO1, VAMP7, VARS1, VEGFD, VGF, VWA5A, WBP2, WIPF1, WNK1, WNT7A, WSB1, YBX1, YBX3, YIPF4, YME1L1, YWHAE, YY1, ZBTB1, ZBTB25, ZFYVE26, ZNF136, ZNF177, ZNF253, ZNF282
Column: mmc2.xlsx-BD-GeneSymbol

Paper: PMC11530817
